Paper: PMC5735114
Source: Rummagene, which extracts columns of genes from supplementary tables. Genes are given as human symbols even where the study used another organism, and not in the table's order.

Column: fncel-11-00386.nxml--Gene_symbol
Caption: play a role in mediating the effect of hypothermia following hypoxia on astrocytes using RT**2**  Fold regulation comparison and p-value for genes within the human Wnt signaling and related pathways in human astrocytes under hypoxia with or without hypothermic intervention (a full list of all the investigated genes is provided in Supplementary Tables 2,3)SFRP1CALM1WNT10ALRP6WNT9AFZD1MAPK8DKK3FZD3CREB1MAP2K6CTNNB1SKP2CCNB2CCND1WNT5AWNT3DAAM1WNT2BWNT7BMAPK14ETS2p53CDK2RB1MAPKAPK3JUNWNT1ATF2MAPK11WNT5BMAP3K2MAP3K4MAP2K3MAPKAPK2DKK1LAMTOR3MYCMEF2CEGR1CXADR
Genes (40): ATF2, CALM1, CCNB2, CCND1, CDK2, CREB1, CTNNB1, CXADR, DAAM1, DKK1, DKK3, EGR1, ETS2, FZD1, FZD3, JUN, LAMTOR3, LRP6, MAP2K3, MAP2K6, MAP3K2, MAP3K4, MAPK11, MAPK14, MAPK8, MAPKAPK2, MAPKAPK3, MEF2C, MYC, RB1, SFRP1, SKP2, WNT1, WNT10A, WNT2B, WNT3, WNT5A, WNT5B, WNT7B, WNT9A

Column: DataSheet1.docx-1-Symbol
Caption: broader Gene Ontology Biological Processes (GO_BP) categories were grouped as shown in Supplementary Table **1**  Click here for additional data file
Genes (89): ACTB, APC, AXIN1, AXIN2, B2M, BOD1, BTRC, CALM1, CCN4, CCND1, CCND2, CHSY1, CSNK1A1, CTBP1, CTNNB1, CTNNBIP1, CXADR, CYP4V2, DAAM1, DAB2, DKK1, DKK3, DVL1, DVL2, EP300, FBXW11, FGF4, FOSL1, FRAT1, FRZB, FZD1, FZD2, FZD3, FZD4, FZD5, FZD6, FZD7, FZD8, FZD9, GAPDH, GSK3B, HPRT1, HSPA12A, JUN, KREMEN1, LEF1, LRP5, LRP6, MAPK8, MMP7, MT1A, MTFP1, MTSS1, MYC, NAV2, NFATC1, NKD1, NLK, PITX2, PORCN, PPARD, PRICKLE1, PRMT6, RHOA, RPLP0, RUVBL1, SFRP1, SFRP4, SKP2, SOX17, TCF7, TCF7L1, VANGL2, WIF1, WNT1, WNT10A, WNT11, WNT2, WNT2B, WNT3, WNT3A, WNT4, WNT5A, WNT5B, WNT6, WNT7A, WNT7B, WNT8A, WNT9A

Column: DataSheet1.docx-2-Symbol
Caption: broader Gene Ontology Biological Processes (GO_BP) categories were grouped as shown in Supplementary Table **1**  Click here for additional data file
Genes (89): ACTB, ARAF, ATF2, B2M, BRAF, CCNA1, CCNA2, CCNB1, CCNB2, CCND1, CCND2, CCND3, CCNE1, CDC42, CDK2, CDK4, CDK6, CDKN1A, CDKN1B, CDKN1C, CDKN2A, CDKN2B, CDKN2C, CDKN2D, CHUK, COL1A1, CREB1, CREBBP, DLK1, E2F1, EGFR, EGR1, ELK1, ETS1, ETS2, FOS, GAPDH, GRB2, HPRT1, HRAS, HSPA5, HSPB1, JUN, KRAS, KSR1, LAMTOR3, MAP2K1, MAP2K2, MAP2K3, MAP2K4, MAP2K5, MAP2K6, MAP2K7, MAP3K1, MAP3K2, MAP3K3, MAP3K4, MAP4K1, MAPK1, MAPK10, MAPK11, MAPK12, MAPK13, MAPK14, MAPK3, MAPK6, MAPK7, MAPK8, MAPK8IP2, MAPK9, MAPKAPK2, MAPKAPK3, MAX, MEF2C, MKNK1, MOS, MST1, MYC, NFATC4, NRAS, PAK1, PRDX6, RAC1, RAF1, RB1, RPLP0, SFN, SMAD4, TP53

Column: DataSheet1.docx-4-Gene_Symbol
Caption: broader Gene Ontology Biological Processes (GO_BP) categories were grouped as shown in Supplementary Table **1**  Click here for additional data file
Genes (187): ACP6, AGBL4, AHDC1, AKAP9, ALPK1, ANK3, ANKRD10, ANKRD27, ANKRD50, AQP4, ARMC5, ATAD2, BBC3, BDH1, BEND6, BPTF, BTBD19, C3orf80, CACNG3, CARD9, CBX7, CCDC93, CDK1, CDK5R2, CENPA, CENPE, CEP250, CHEK1, CHTF18, CIC, CIRBP, CLCN5, CLIP4, CLK2, CLK4, COL19A1, COL3A1, CSNK1A1L, CTR9, CTSK, CYP2F1, DAB1, DCT, DCUN1D4, DEFA5, DENND2A, DISP1, DKK2, DNAAF19, DNAAF2, DUSP16, EFCAB12, EIF2S3, ELF2, EPHA8, ERBB3, EXOG, EYS, FAAH, FAAP20, FAM184B, FAM76A, FANCA, FANCL, FASTKD3, FBXL17, FGF20, FITM1, FNBP4, FPGT, FRMD4A, FSD2, GDAP2, GIN1, GPN3, GSK3A, H2AC13, HAUS5, HBS1L, HEATR5B, HOXD1, HSD17B7, IFI16, IFIH1, IFIT2, IMMT, IPO4, ITGA9, KATNAL2, KCNK13, KIF23, KLF15, L2HGDH, LIFR, LINS1, LIPN, LMNB1, LSP1, LUC7L3, LURAP1L, MCEE, MCM7, MEAF6, MEOX1, MESP1, MGAT3, MRGPRX3, MSH2, MSH6, MTCL3, MTERF3, MTRFR, MYBL1, MZF1, NBPF1, NCAPD2, NDUFAF4, NEB, NOC3L, NOS1AP, NYNRIN, OGT, OR10G2, OR11A1, OR1L6, OTUD6A, PALD1, PDP2, PHF10, PLS1, POLG2, POLR2K, PPP1R26, PRCD, PROSER1, PRP4K, PRR14L, RAB3A, RASGRP4, RGS5, RHOQ, RIMKLA, RNF146, RNF207, RRM2, RUNDC3B, S100PBP, SCAI, SCPEP1, SENP7, SHANK2, SIKE1, SLC10A7, SLC16A5, SLC26A6, SLF1, SLITRK5, SLX4, SMC4, SOWAHA, SS18L1, TCEAL1, TDP2, TENT4B, TIAM2, TMCO4, TMEM141, TNS2, TRIM46, TUBE1, TVP23A, TYSND1, UGT1A6, UPF2, USP2, VDR, WDR62, WNT11, ZBTB40, ZCCHC4, ZFC3H1, ZNF284, ZNF302, ZNF33A, ZNF44, ZNF75D, ZNF83
